Paper: PMC11461730 (part 2 of 3)
Source: Rummagene, which extracts columns of genes from supplementary tables. Genes are given as human symbols even where the study used another organism, and not in the table's order.

Column: 18_2024_5457_MOESM9_ESM.xlsx-Sheet_1-Table_S4_Clustering_based_on_expression_tendency
Genes (2134): ATG14 IFITM1 PABPC1 ANAPC5 BTK MMD SIGMAR1 NME3 PPM1K MRPS6 EIF3F DNAJC9 DOCK1 ZNF512 COPS5 UQCRC2 ABRACL PHACTR4 RIN2 MRPL16 CRABP2 FKBP11 UBAP2 NR5A2 ARAF RPS2 DHX9 NPAS2 GFER MAT2A TUBB4B SCARB1 HEBP1 HSPD1 CAP1 TMEM125 PLEKHA8 ADGRV1 SGO1 PTN SLC29A1 PPIG NUDC RPN2 SLC25A31 SLC4A7 ATP6AP1 ZAR1L PPHLN1 RSRC2 TRIP10 SNU13 DNAJC3 DPYSL2 MOSPD3 LRPAP1 EIF4A2 UBE2D2 POLA1 MRPL35 LSM5 EEF1G SUGT1 CALR CYFIP1 ITGB1 HJURP RPL37 UTP14A RUVBL1 NXPE3 UGCG NAP1L4 HSF2 SMC3 PPIB TUBG2 ADAM9 PDIA4 CIB1 DSTN RNASE1 NELFE DDX42 ITGA6 TUBA3E PYGL TMEM51 COIL PAICS SQLE ZFP36L2 LASP1 ERH CCNB2 NDUFA8 NIPSNAP1 BTRC SPCS1 KDELR1 SCIN ANXA8L1 PKM RPS23 SLC29A2 SEPTIN11 CERT1 METTL26 SNRPA1 FLNA MARCKSL1 CD52 B2M EEF1D ARCN1 GALNT1 IFITM3 ERAS SNX6 CDCA8 SMU1 FBXO25 BAZ1A ATP5F1B MTFP1 GABARAPL2 LAMTOR2 PSIP1 FUT8 HMGN1 MT3 TMA16 EXOC1 PITPNB YY1 RPS15 CAPZA2 UBE2G1 ARPC2 CACYBP GSTA1 CSDE1 MT1A TUBG1 TPD52 MYBL2 CITED1 MRPL48 VDAC2 CDH2 DCK RND3 DYNC1I2 PBRM1 MRPL12 RPP30 RANBP1 ELL2 CTSC GRAMD2B CSE1L GALT IL18BP GSTM1 NRBP1 PSMA4 CRCP BNIP3L COPS9 CLU SSR1 PPP1R10 NUCKS1 HSPBP1 TFAP2C RPS18 HMGB3 SLC1A5 RPL36A RRP15 SLC25A5 MRPL19 BRD8 ASRGL1 SSR3 CA14 ZBTB35 COPS8 FTL STOML2 OSBPL1A ARRDC3 RPS12 MT-CYB KNSTRN NAA25 EDRF1 SRPX PGRMC1 COMMD6 SUZ12 RFC2 SPCS3 TYMS RPS24 USP14 CDK12 IMP4 NPC2 OPTN MRPS16 CD38 OSTF1 BRCA2 TMEM258 AKR1B1 SMAGP LPO ACAA2 HGS UBE2E1 PPP1CC TECR EIF3J GGTA1 LAMB1 CKS2 CIAO2A MCFD2 MYL12A PWWP2A DAB2 QPRT CXXC5 SNRPF SPDYC RPL29 CPSF2 BUB1B IMMT TMOD3 TIMCC BLVRB IVNS1ABP TMED9 COX7A1 CUL3 CCDC124 KCTD3 TCF7L2 ENOPH1 ZGRF1 MTMR12 ATP23 YPEL5 GABARAP BBLN PSMG2 NME6 WDR45 FABP5 UQCR10 MSANTD4 EXOSC7 SNRPB KARS1 BCO2 MLLT11 GNL3L TXNDC12 AFG3L2 KGD4 IDI1 MCL1 HCCS ANO5 HNRNPAB RPL39 CEPT1 LCK MTRF1L RPS6 TNP1 IK HINT1 DNMT3B SDHD LYPLA2 MAT2B YJEFN3 IL18 NMT1 MIGA1 FBLN2 KIAA1191 EIF5A RPS13 SQSTM1 UBE2W BID MRPL2 CHD1L CALM2 IL13RA1 DNMT1 DZIP1 YTHDC1 FYRD1 ATF3 RPS27A THOC2 LEO1 TRIML2 DIPK2A AKR1A1 CAPZA1 SDHAF3 UBE2G2 ANP32E BCKDHB EZR MORF4L2 ZNF382 HNRNPA1 UCHL1 DNAJC2 SMNDC1 SRSF10 PALM2AKAP2 CFAP410 WIPF1 POLR3F TUT4 SMPDL3A SLC44A4 MTRF1 SKA2 G6PC3 DCTN3 SORBS1 NDUFAF3 RPL36 IDH3B RPL28 TOMM20 VCP NUP88 RPS4X HK1 CHI3L2 PA2G4 OTX2 SRPK1 HTATIP2 CTNND1 PCLAF SUPT6H ATP6V1C1 JARID2 PDCD10 RAB7B ATP6V1H ABHD11 NUDT9 EIF3I LIPA CNP ZCCHC17 NID1 RNASEK RPS27 TADA2A OSBPL9 SLC39A14 CAPN2 SAMD8 GFM1 CRIP1 SDE2 PLK1 PHAF1 MRPS11 GSR COMMD7 FCGR2B ARF5 NXT1 PSMD1 GSTT1 GOSR2 PRDX1 PDGFRA GKAP1 GRN MT2A SMARCA4 UQCRQ ZPR1 SEC61G POLDIP2 ATP6V0A4 TNFRSF12A BCAT1 ACTB YWHAQ GNAS PKIA HUWE1 HSPB1 POMP GLE1 MIA3 AS3MT CYB5R3 SARAF SLC31A1 MYO10 MDK WASHC3 SUCLG1 ATXN10 GJB5 MRPS18B SERF2 MYH9 YWHAB FDPS BMPR2 SH3GLB1 ETF1 CBX5 PIGW SUPT16H UBB PAFAH1B1 MCM7 ADGRG6 OXT PABPN1 RARG BAD ATP5MK GALM PLAA EMC7 MAP4 ARRDC1 MT-ATP8 GOLGA5 SIRAL1 PSMA7 ARFGAP3 SPATS2 MPZL2 SLC38A11 GRP PDAP1 MAP7D3 POLR3K MTSS1 PRDX4 ATP1B3 TRIM13 HSP90AB1 KPNA7 CXADR CST6 CDK5RAP2 COL4A1 SERF1A ADGRE5 UBE2B MRPS10 PYCR3 HDGF VPS28 SLC6A8 DDX39A MRPS26 TMEM109 HIF1A PPFIBP1 RPL7L1 SPTSSA DDOST CHID1 RPLP1 TUBB6 FXYD5 LPIN2 BTF3 RIPK4 NOCT HARS1 HNRNPDL CHD4 PCBP2 SYCP3 HDAC1 IDH3G EIF3M MT1E PSME4 PHF6 MVD SFN CASP6 FDFT1 ALDH18A1 RPL22 OAZ1 RPL8 NDUFB6 SEC11C VPS35 UBE2S PDIA6 PCSK1N ATP6V1F SRI OCLN MPHOSPH8 SMARCB1 TNPO3 PSMD2 ZCCHC10 CHGA CHCHD4 ANKRD17 SCAF11 SPAG7 LRRC3 MRPS24 WDR70 NDUFA12 COPE PSME3IP1 EIF3L TEFM RPS7 TUBB NDUFS6 COA3 FABP7 PRELID3B DUS4L KDM4A RPS27L CIRBP ATOX1 MRPL57 NDUFS7 NT5C P4HB MOB4 AP1M1 SLC2A1 UBE2V2 TMEM120A FKBP1A EIF4G2 DNMT3A EPB41 ARPC5L EPN2 ARL14EP PTGR1 GTF2F2 CALM1 NDUFB7 HELLS CPNE3 EZH2 SLC39A10 LDHB UBA2 SALL2 PIK3CB CD47 CILK1 BRD10 RHEBL1 ATP5PO NUP93 HK2 MYSM1 PGK1 ALDOC TAX1BP1 MTRES1 CLSPN TAOK3 BOLA3 TNFAIP6 LAMTOR4 ZFP36L1 FXR1 BOD1L1 ACO2 CCT7 CCT5 G3BP1 PRMT1 SUN2 DHX16 PSMC2 VBP1 HSPA4 CKMT1A CAPG PRKCI ALDH7A1 NPM1 TUBA1A HNRNPA2B1 GK F11R SDHAF2 SNX24 CKAP2 HSPA5 RAB5IF CLIC1 COX5B SAP18 CRYL1 TMEM256 TAF11 MYL6 PPIP5K2 CHP1 AKAP9 HSP90AA1 CHST1 CLTB EMC6 CNN3 IFT27 NDUFB4 COA5 RNF113A ZNF593 BUB3 TENT2 ASNS RPL9 MAF1 NRM UGP2 TIMM13 WARS1 POLR1H CAMLG SEMA4D STX7 CHD9 TMEM14C COQ10B MVB12A PSMD7 PRSS23 CTBP2 CEBPD PIN4 FADD MBD4 NANOG HMGCR MTCH1 TXNDC5 HSPH1 DDX5 TNRC6A PIAS2 DPPA4 PSMB4 CTNNB1 MAFG APEX1 RCN1 DHX29 NDUFB2 KRTCAP3 SNRNP27 RPL23A RAB13 SURF4 TFDP2 ZNF570 VPS29 ELOB GPX1 RPSA PEBP1 FAM167B HSD17B11 ATP5ME PABPC4 RBP4 PCGF1 ATXN3 PCNX4 SNRPN RABAC1 MRPL13 TNFAIP8 UVRAG ARG2 PRMT3 DDX52 TMX1 TOP2A SLC1A3 NUPR2 BDH2 CIRSR MYCBP HSPA8 YIF1A IDH3A SNX3 MARCKS AK2 PAN3 CALM3 ATP6V0B NNAT PCNA PRKRIP1 CYP20A1 SERPINB6 RAE1 FBXO3 STXBP5L MEF2A RBM23 FUOM GAPDH ZP3 PSMD14 UPP1 EEA1 ISYNA1 XRCC5 TUBA1B SLC25A4 ATP5MJ ATP6AP2 KPNB1 TSFM NDUFA13 AKAP12 WDR77 MOV10 GFI1 HIGD2A CD99 SRSF1 ZNHIT1 RPP25L SERINC1 CCDC167 PFN1 RB1CC1 LAPTM4B AEBP2 PPA1 NDUFB1 CORO2A SLX9 INPP1 ACTN4 LBR TPM4 HNRNPH1 ARMCX2 SEPTIN9 MT-ND4 TDRD1 VPS13D LSM7 DMAC1 SNRPD1 ZFAND6 CDC40 PSMA2 CMBL EPS15 TEX12 REEP5 RDX PDPN TOMM22 MME MSX1 NHERF1 MLLT10 AGPS DCDC2 SUCLG2 TMEM165 GNG11 SUSD2 AHNAK CCT6A RBM4 SNRNP40 PDE4D SARS1 NUCB2 H3-3A PDHB TTC9C AP2B1 KDELR2 COX5A ATP5PB ADK RPL34 DARS1 CRYZ ENO1 POP4 SBDS SOX15 MED27 CHURC1 SMARCC1 SDHB NSDHL MDH2 VAMP8 RPL11 WDR43 ANXA2 MRS2 GOT1 JMJD1C RNH1 TBL1XR1 NCOA3 PON2 RPL26 NIN PPME1 HSD17B10 MRPL33 RRM2 AIMP1 GCSH RBPJ EDF1 POLR2E MSMO1 TNFRSF10D CSTB EIF2S2 ARL3 ZCCHC8 TCEA1 KTN1 SERTAD1 RPS28 RIT1 RPF1 ATP5PF PHC1 ASF1B CCP110 ATXN7L3B CFAP20 FAHD1 ESCO2 CNKSR2 SAP30L DDIT3 HPF1 MRPL28 GPCPD1 KRT8 KIAA1143 CCDC59 BZW1 KRT18 PGPEP1L ZNF394 KIFBP TRAFD1 CDKN2D SPIC ABHD14B FAM162A SUDS3 CDIP1 GNPDA1 PROS1 SF3B1 CBX3 LCOR TIMM50 GPANK1 MRPL50 DHX40 COX14 ADNP2 MATR3 CRIPTO DLD PDHX KIT SENP2 ID1 KCTD10 SSRP1 MRPL17 NDC80 PSME1 KRT19 HIBCH FASN RPA3 SEC11A ACTG2 CETN3 ARIH2 TFRC PSMB6 IGFBP2 STK17A NUP62 UROD CUL1 ZNF215 SCP2 MRPL15 DDX10 STAT3 PAGE4 TRIM28 RNF13 ACTG1 LGALS4 COPS3 CARD19 DDX1 SELENOS GUCA2A TMF1 HNRNPM SMARCE1 IDH2 SEC14L1 MAP1B RACGAP1 SLC7A4 ID2 PPP1CA MRPS31 CYSTM1 PSMD8 SNRPE ALDOA U2AF2 STMN2 YARS1 NDFIP1 SMIM11 EIF2B2 PMM1 ZNHIT6 RBBP7 RMDN1 PIAS1 DDX24 UQCRFS1 GLRX3 CTSA EPCAM SRSF9 SMAD1 COL12A1 ARF4 CRNKL1 ATF7IP THBS4 SCAND1 RRAD ATP5MC3 BRCA1 PET100 TMBIM1 PNRC2 LMBRD1 NASP THAP5 KPNA2 AP1S1 SEPTIN3 FGFR4 TMEM11 LGALS3 ADSL EML4 LARP7 MTERF4 NUTF2 TMSB4X SIN3A LAMTOR5 ATP6V1G1 SVBP MERTK DNAJB6 RRBP1 ELAVL1 VPS26A LAMTOR3 MTCH2 ELOVL6 TUBGCP3 S100A16 ARL1 GJB3 SMIM13 LAP3 TOMM7 ATP2B1 BSG CHCHD2 PINLYP ZCWPW1 MCM5 NDRG1 RENBP TRIP12 SPIDR ATP1A1 YIPF6 CDC42EP4 NFYC TAF9 PBK GOLGB1 SKP1 RAB34 FXYD4 SOD1 C1QBP KCTD11 PAPOLA DEK BAZ1B TAF1D VARS1 OLA1 RPL22L1 DPPA3 HPRT1 STX12 KIF23 SNAI1 MGME1 MTTP BAIAP2L1 UQCC2 LIG3 LSM4 FBL SOAT1 CDC16 HBP1 STEAP3 MYOF DDX3X PPIA DPEP1 PWP1 NDUFA7 COL18A1 AGPAT5 RBM7 TBX3 SAE1 GPRC5C SNRPD3 CD320 S100A5 SUMO3 DCP2 CYC1 LITAF MYO3B EEF1A1 ACOT7 CCDC70 MRI1 RAN PANK3 FKBP4 MCM3 KIF2C ARMC10 H3-3B BARD1 SH3BGRL2 KLF10 AMIGO2 DOT1L RPL38 ANKRD11 DAAM1 HSPE1 NREP RPN1 RBM48 POGLUT2 DUSP6 OSTC MS4A8 FTH1 BRI3BP GPBP1L1 RIF1 NUDT4 PPP2R1A UQCR11 CYCS TIMM44 RPS4Y1 POLR2H CTHRC1 EPSTI1 ESRP1 CLDN6 MAP1LC3B AGO3 RPLP0 AAMP TMEM97 RPL18 CENPU NUP160 TMEM47 MSH3 CDK2AP1 TNRC6B MRPL22 ODAD3 CD48 MRPL39 CCDC68 AP3S2 RPS9 XTBD1 SLC25A36 ESRRB GLIPR2 NAV2 GOSR1 PIGU RSPO3 RPS21 NDUFB9 HADH FMO5 SDC4 SLC25A3 NDUFA1 SFT2D1 STRAP ANKRD49 RBIS PLK2 NOP16 CBX1 FAM177A1 SUCLA2 GDE1 SREK1 DUT GUF1 CALD1 RNF181 H2AZ2 REXO2 RABGEF1 MICAL2 PTPRQ WDR82 RELL1 ZBTB9 IQGAP2 STEEP1 SMN2 AURKAIP1 SGO2 CGNL1 COX17 TGIF1 RIMKLB TRPT1 SERPINE2 NFE2L3 MT-CO2 PDLIM1 ATP5PD MACROH2A2 PRKACB SBNO1 QSER1 COX8A GSTM3 BIRC5 TPP2 ZC3H8 IFRD2 USP44 ZIC2 G3BP2 KHDRBS3 NDUFV2 HAMP ATP5MG AP2S1 NAA38 TXN2 QARS1 MRPL34 NME2 ASL GPLD1 ALDH2 KIF15 TKTL1 SUSD6 MSN IL6R CPT1A STOM MT-CO1 SELENOP NSFL1C CCDC126 AASDHPPT TRPM7 EMC2 GLB1 FSTL1 MORC3 CCND2 PRELID1 MLF2 TESC APIP IGFBP3 PMPCB PHB2 S100A10 MESD SYF2 BET1 DNAJC10 TBC1D4 TFPI NUFIP1 ALDH6A1 RPS25 CTSH MBTPS1 MGA SNX1 EXOSC4 ACTR3 PSMC5 ODC1 ACSL3 GMPS GTF3C1 SCNM1 HSD17B12 SEPTIN6 CD74 DEPDC7 UFM1 PTGES3 DPPA2 RABEP1 TP53BP1 DYNLL2 PJA2 CCT3 APOE RO60 TPM3 GNS PPP2R2A SERINC2 AIF1L MYOM1 OARD1 SERPINH1 PFKP ACP5 CTSD CENPS CPEB1 HEATR5B CNOT1 SEM1 HDDC2 GNPTAB UPF2 TMEM9B ZP2 SNRPG CDYL NDUFAB1 KIDINS220 FIBP RPLP2 ROMO1 SPNS1 S100A13 ANXA5 MED4 RPL27 RPL3 EIF6 ATP6V0D2 MRPL47 FAM234B MPV17 PRPF18 ABHD17C UFC1 GCHFR PSMA5 PRP4K GGNBP2 CDV3 CTSV SLC16A1 RPL7A AP1S3 ZNHIT3 APRT GOT2 JAKMIP2 MSH6 MDP1 DDX27 ACAT1 UCHL3 PDCD11 RAB11B SPTBN1 H2BK1 TXNDC9 TIPRL LIN28B GABARAPL1 SRSF2 LZIC SND1 CCT2 AMD1 ATF4 SSB PAFAH1B3 HERC2 AKIP1 VPS13C PSAP SNRNP25 EIF4A1 LPCAT4 HOXC9 NANS GPI CS MRPS33 UGT1A6 MAGOH GPD1L ARL6IP6 ZBTB10 ATAD1 GNG4 CUEDC2 HINT2 GINS2 TMEM87B PHB1 PSMC3 ARHGAP15 SNX2 STAG2 MCRIP2 FN1 ETHE1 PLIN2 TDRKH RNF168 MMUT PEPD MYL6B LTA4H GLUD1 TYROBP RCN2 SERBP1 CCT4 GTF2A1L RBM47 COPS4 MRPL43 EIF3G SNX18 CCNI IDH1 ANO6 BUD23 SLC66A3 INHBA SPCS2 GDI2 NDUFAF4 NAA20 TLE4 TSN CFL1 RALGPS2 RPS15A PRDX3 TEAD2 SLC1A1 PPFIBP2 AGPAT4 POLR2G RPL27A WDR45B HSP90B1 RPS19 COL11A1 IFI27L2 PDCD5 UQCRB RBPMS CLIP1 FKBP8 SEC61A1 PYURF RPL4 KLF5 CD55 RAB27A CDC42 DHRS7 PBDC1 PRDX6 NARS1 CDH3 RNASEH2B LCLAT1 MTA3 PSMA1 SLBP PARP1 GNG10 BCAS3 PFKFB4 STAU1 DNAH11 KRT7 TMEM98 TMBIM4 ATIC CLDN10 AK6 GOLPH3 DHCR7 SIPA1L1 TMEM243 NUCB1 FUBP1 TMEM167A PTPN6 DNAJC15 ACADM KAT6A CNIH4 POLD2 UTP20 S100A2 ARHGAP5 SELENOF NBN RIDA TMEM139 RAP1B COX7A2L NAALAD2 SLC34A2 ETS2 CBY1 TMEM88 BLMH PRPF8 HACD3 SPIN1 GPAT3 NDUFV1 FPGS DPP3 SRRT COX7B DNPEP COX7A2 BCS1L TMEM45B CALML5 RBM3 LY6E MTHFD1L RABGGTB TK2 TMED1 NDUFA3 CDCA7 DBN1 DEGS2 ARF3 ARL6IP1 SH3BGRL3 TPI1 SPC25 LSM6 PDXK MRPS14 SRGN WIPI2 PSMG4 TMEM37 METTL27 SORD LDLR BRMS1 EBNA1BP2 LIMS1 SLC25A6 FLT3 SCAMP4 SYNE2 AP1S2 ABRAXAS2 UBE2D3 PHGDH PDHA1 TBCA UTP11 RPS10 CBLL1 POLB DKC1 SNAPC1 M6PR BBX PSMD11 EIF2S3 SHISA5 SIRT1 RAB18 CMC2 DCTN4 MMADHC SF3B3 CHCHD1 KRTCAP2 SLF2 RAP1A USP39 COMMD8 USP48 DDT COTL1 TMEM70 CCDC186 IL6ST ORC2 MEA1 TP53INP1 TMEM59 CNPY2 CD59 EPHB4 NOP10 BTG4 MANBA TRIP4 NDUFB8 TRMT44 AK3 AAAS MRPL21 CTSL DRAM1 LUC7L COBLL1 IPO7 EAPP HIPK3 ANXA6 PTMS NOP56 ANKMY2 SLC3A2 APEH RUVBL2 FBLIM1 TAPBP PGD PAPSS1 CCPG1 LGR4 TIMM23 SHMT2 GTPBP4 FKBP5 PHF8 SHISA2 CRIPT SLC39A4 BCAP31 OTUD4 GTF3C2 CCT8 MRPL55 MRPS18C SRSF3 ALDH4A1 RRAGD JUND ZFAND5 CHD2 ZNF462 MRPS35 PERP MT-ND3 ATP5MF TMBIM6 SFXN4 ZNF292 RPL14 IGF2BP3 DAD1 INHA GABRA4 PRXL2A CCDC86 TPT1 ATP5F1C SDHA DNPH1 GLRX NHP2 UQCRH OOSP2 TIMM9 PLAU ZMAT5 PLS1 ORC6 CCDC127 HMGB2 CCNB1 PSMB5 SEC13 SRM S100A11 MCM2 MRPL27 ATXN1L PNP SINHCAF RPS5 MED10 RPE CAPRIN1 CCDC174 ATRX MTFR2 RPL19 EID1 ID3 TCP1 ITGB3 PPP1R7 EMG1 SRSF5 EIF1B GTF3C3 DPYS ZFP42 PTMA MRPL11 SSX2IP SCCPDH GRAMD1C DAXX PPP1R14A CD24 CDCA7L SFRP1 CCNQ CKB MAD2L1 NIPSNAP2 CENPC ERGIC3 H2BC15 UQCRC1 LIN7C CRELD2 SAFB2 ANP32B ESCO1 NEMF ATP5F1D PRKAR1A NDUFC2 MT-ND4L MRPL9 TANK SCD CAT NSD1 RNF34 TSPAN3 COXFA4 FABP3 USP15 GGT5 SLC7A3 MAN1A2 AQP3 DDX39B PRPSAP1 LIMA1 CD9 KHDRBS1 EIF1 TMSB10 BLOC1S2 TALDO1 ANAPC10 MPG DNAJA2 DYNLL1 AHCY DDX6 SLC2A5 SAR1A MAPRE2 MRTO4 CAAP1 IFI30 POLR2J NAE1 MVK YAF2 FLNB NPRL2 TTF2 NDUFV3 NDUFA2 EEF2 DDX23 UBC TCF7L1 PDZD11 GPATCH11 MT-CO3 RBM14 WDR47 A2M SDAD1 PTGR2 TMA7 DGUOK SPARC ILF2 ISCA1 MRFAP1L1 SRP9 RALY LMO7 PTPRF SRPRB LARP1 FAAP20 GHITM COX6B1 KLF4 BZW2 NOL8 NES AHCYL2 CDCA2 PAM16 STT3A SUPT5H NFYB PCDHGC3 MOSPD1 LRRFIP1 ZMYND8 COX4I1 AURKC ATP6V1D UBL4A GTSF1 REX1BD FETUB KAT6B ARL14EPL LIG1 DTL SIKE1 AUP1 SCPEP1 GPX4 RNF187 TENT5B DYNC2I2 EBP KMT2A SLC35D1 LGALS1 H4C1 ETNPPL SLC9D1 CDC25C TMEM59L NAA10 RMI2 INO80D TIMELESS NDUFC1 CLTA ECHS1 UBXN1 RAB8B LSM2 TARBP2 CD46 PPID SRSF7 POLR2F AP3B1 SREK1IP1 DERL2 COPG1 RPS20 SH3BP4 RPL13A PCED1B SYNGR2 RIOX1 ANP32A RAMP2 NUCLEOLIN GNMT GBP4 VIM TP53 GLRX2 ASPSCR1 CENPX EI24 CNBP ATG7 APOA1 DTYMK PLD3 TMEM50A HERPUD1 GTF2B ASAP1 SET PITHD1 RAB10 RPIA GMNN METTL13 NDUFA10 SMDT1 MYL9 DCPH1 USO1 BCAS2 ATP6V0E1 NAPEPLD CYP51A1 ARPC1A PACSIN2 ORMDL2 FNBP4 MTHFD1 NDUFS3 NBR1 PARK7 RPL21 GCC2 PFDN6 ATP5MC1 PTBP1 DUSP11 RPL10 PRC1 RESF1 KMT2C ADIPOR2 RTN3 RBM5 U2AF1 THOC3 ZCRB1 HMGN5 RHEB MAP4K5 API5 ADH5 OSGEP SSU72 FAM219B HMGA1 ANXA1 HERC5 USP45 CLINT1 DHRS11 UBA1 ARPC4 NT5C3B ATP6V1B2 DCTPP1 ZMYM1 BUB1 PRDX2 MKLN1 PRPS1 SLC6A20 POLR2I RTF1 TRMT10C ZNF569 FOLR1 NDUFA11 SMIM26 SSR2 RPS17 CHMP3 HMGCS1 BPTF SYNJ2BP MGST3 SPTLC1 DLGAP5 PTPRZ1 ZNF614 HMGB1 ENPEP KIF20A PVALB VSIG10L IQGAP1 NEFL CA4 HMBOX1 ZNF280B EIF2S1 DPM3 TXNL4A ITGA5 SLC2A8 HUS1 DHFR CALB1 EXOSC5 TIMM8A MRPL1 MARCHF7 MYH10 BAG6 ANAPC16 NDUFS4 RAB22A STIP1 ITM2B PET117 NFU1 SETD5 BTG1 MRPS25 KLF3 ANKRD26 NTHL1 CENPA YWHAH TMEM223 CHCHD3 COA6 SYNGR1 SLC30A9 VDAC1 FIS1 P4HA1 MRPL41 COMMD3 MICOS13 RPL23 SMIM20 NDUFA5 CARHSP1 PGP TSR1 GINS1 TOMM34 FST AZIN1 MMP2 ACLY GNG2 RYBP TAX1BP3 PHF5A CMPK1 FMR1 SOD2 TSTD1 ATP6V1C2 NDUFAF2 ACIN1 ABHD12 TUBA4A PGAM1 CIAPIN1 ARL6IP4 CUTA STMN1 PITRM1 GPX8 TBCB AP3M1 SHOC2 COL15A1 STARD3NL SS18L2 GLUL SCN2A PPP1R15A DSG2 FRG1 UBE2L3 LMAN2 ERICH5 GNAI2 H2AJ BASP1 FCF1 PFDN4 BEX2 COX6A1 TUBA1C GADD45GIP1 RAB11A SMPD1 RTN4 TDG HES1 GTSE1 FAAP24 FAM120A DCPS LUC7L3 RBX1 GPC4 NAP1L1 HSPA1A PXMP2 ELF2 CNDP2 SMAD5 PDK1 ELP5 ARF1 MTFR1 IFT20 SSR4 MPC2 ZDHHC20 MFF SEPTIN7 HDAC2 B9D1 PRDX5 PSME2 DENR NDUFB10 DPF2 TMCO1 TRMT6 RPL12 DYNC1LI1 SELENOT LDHA ATP6V1E1 SON JPT1 TKT LAPTM4A BEX3 PUM3 VAMP5 BANF1 LPCAT3 DBI ZNRD2 DSE CBR3 PDCD4 EIF4A3 ADD3 TPM2

Column: 18_2024_5457_MOESM10_ESM.xlsx-Table_S5A-Table_S5_GO_KEGG_enrichment_terms_of_top_500_DEGs_during_pluripotent_transition_of_embryonic_lineages_in_cattle_and_pigs
Genes (490): PTPMT1 FZD5 TMEM88 NIBAN1 HMCES STEAP1 CASP6 IAH1 HESX1 ALDH3A2 RBP4 UQCC3 CCN2 TCP1 AHI1 EIF2B2 ACOT7 TRIM3 HMGCS1 PAIP2 CRELD2 HERPUD1 ELOVL6 PSME2 PSMA4 TEAD2 PAICS PSAT1 USP44 IDI1 FASN SNRPF MYO10 CORO1C HMGCR FAM135A PROK2 G2E3 INSIG1 CORO1A SQSTM1 SLC20A1 DUSP14 RSF1 RBP1 DDX24 KPNA2 COPS7A PSMC4 RBM25 PARP1 ALDOA LRRC42 RRP15 FABP5 ENOPH1 STK38L SURF2 FERMT2 GPI LAPTM4A VPS25 SRI LUZP1 SLC12A2 ZFAND5 PFDN4 ERG28 APIP GMPS EML4 CDH1 CYRIA DHX30 PRDX2 ANXA1 PAFAH1B3 SKIC8 CRABP2 RFXANK NUF2 SLC25A1 GLUD1 TMED7 LDLR TMEM59L RTCB F11R PSMD8 CTBP2 FBLIM1 ARPC5L CAPRIN1 PYCR3 CETN3 MGST1 SIGMAR1 ARL4A HSP90AB1 FLNA FST G3BP1 FNBP1L NUDC PGRMC1 CALCOCO2 FSTL1 SINHCAF MRPS26 DND1 HTATIP2 PDIA4 ILF2 FKBP4 UAP1 SEPHS1 LBR DDIT4 ANKRD39 SEPTIN6 GRHPR PSMC1 RNF2 TK1 LGALSL MTMR14 PCSK1N SLC39A10 SLC38A5 CYBA PSIP1 BRI3BP LSR CDCA7 GDF1 KIF5C DBN1 CTNNB1 HHIP PSMB3 HAUS1 REXO2 PHGDH VASP INTS11 HK1 KRT8 TMEM123 DPP7 WNK3 EEF1G SORD AKR1A1 PSMB10 RANBP1 IVNS1ABP CNN2 YWHAB AVPI1 ETV1 ALDH7A1 CD70 HLTF CHFR LTA4H GOT2 NT5DC2 CAMTA1 EEF1D HSD17B12 KAT7 MTX2 GRWD1 EEF1AKMT4 ANXA6 ECI2 KLHDC3 G3BP2 UPF3B KIF2A PRORP DUSP6 QSER1 CD320 DTHD1 DDOST SLC16A1 KRT18 TNNT1 CMTR1 KIF1A NODAL NFE2L3 SSB DKKL1 GCAT PSMC2 PSMD7 SURF4 SSR2 UBE2E2 IVD TLR7 TPMT BUD23 DOK5 NPM3 METTL23 TUBB2A ID3 TUBA4A DEK CYB5A PSMB4 DNMT3A NASP FAM171B ZNHIT6 SERP1 SERPING1 BDH2 COMTD1 CNIH4 UPP1 NBEAL1 BIN1 C15orf62 DHX29 RAB5A CHD7 ADH5 METTL9 CHAC1 HSP90B1 MLF2 NUDT21 CUEDC2 CYB561 GCNT1 GPC4 USP28 APRT EIF4A1 ID1 ASNS TMEM98 HYPK FZD2 OSTC RCAN2 NUDCD1 VIM ACLY MVD CDC42EP5 ID2 SEC61B PHC1 GNAI2 AHCY DTYMK PSMD14 TPM1 DUT PSMA3 LEPROTL1 PDGFA NREP FKBP10 HSPA4 RCN2 MDH1 SLC39A14 GFUS HDGFL3 MTDH PRKAB2 TPD52L1 RBPMS EIF1B RUVBL1 SLC26A11 FBLN1 PFKL GPX4 FBXO22 ERBB2 GJC1 NUDT1 KPNB1 SELENOW GADD45GIP1 EBPL C1orf21 CREB3 DCTPP1 S100A10 SLC7A3 ACBD6 BZW1 PLPP1 LIN28B MAD2L2 DLG2 ACSF2 DYRK3 LAP3 ASPH LSAMP EGLN3 ATIC COG3 CCDC88A CDK2AP1 RER1 TAGLN TDRD10 HSD17B7 TMEM97 NME2 HELLS FAM169A ZNF644 TMEM42 GET1 FDFT1 RANGRF TXNDC12 BCKDK ZFAND6 GDAP1L1 FIBP MRPL40 GAPDH MTF2 P3H4 ARG2 RBM46 ITM2C NKIRAS1 PSME3 MRPS34 COPS5 PRMT1 CCT7 CAPG DNAJB6 TRIP6 SPCS3 UCHL1 IFI6 FKBP3 IL18 WDR18 SPTBN1 CPT1C HACD2 NUDT5 RNH1 RHOD TMED4 HDAC3 GNG10 RAB34 PHF3 PPIL4 GLRX3 NIT1 DNMT3B PRDX1 TUBA1B EFEMP1 AOPEP PACSIN3 LITAF MNAT1 PRCP MAP1B DSTN UBE2B TPM4 ABHD17B BPNT1 GFRA2 ANXA7 ACTN1 ARL3 TFDP2 MGST3 RPS12 EBNA1BP2 SERPINH1 FAM3C SPR MIF THOP1 TBCA SC5D DPAGT1 REC8 EIF4EBP1 CLDN6 PPIB PSMA5 ACSL4 CYP51A1 COA4 TIMM17B RSL1D1 GORASP2 HSPA5 GALK1 EIF6 GTF3C1 DHDH BDNF ECE2 MRPL11 THRAP3 SLC25A4 PTMA BEX4 SPRING1 PDPN SH3BGRL3 SQLE GARS1 JMJD1C MRPS15 FDPS SALL2 LXN JADE1 SARAF SLC25A5 APOE USP14 NME3 KCNK1 MANF TDRKH FAM89B TNFRSF12A KRT14 PDAP1 TMEM165 IFI27 GPX8 PYCR1 HIF1A FSCN1 MRPL43 ARL6IP4 ANTKMT MPC2 MPV17L2 NT5C WDR5 PRR14L PTPN11 MCM5 MSMO1 SLC1A5 SNRPN SAMM50 SEC11A PUF60 DNPEP CNP PRDX4 GOLM2 SEC61G NKAIN4 CCND2 RRAGD TBCB VCP SOD2 DCTN6 PPM1G CSRP2 IFT25 POLR1F HSPB1 LCLAT1 MYC FBRSL1 CLTB DYNLRB1 SMARCA4

Column: 18_2024_5457_MOESM10_ESM.xlsx-Table_S5A-Unnamed_1
Genes (491): MME VIM OSER1 PPP2R2A NT5DC2 PLS3 MYBBP1A CNOT2 ATRX GPAT3 TUBB4B COX7A1 CTHRC1 FAM120A PAGE4 RPA3 NUP93 CYB5A MARCKS SPARC PTN KAT6B TMX1 JADE1 AKAP9 SHISA2 IFT81 RPL34 TFDP2 POLR2G TOPORS NASP RPS21 PXK CSDE1 IQGAP1 SCD5 LAMC1 PRDX1 POLR2I ZNF579 ZFYVE26 TTF2 INHA EIF1B GDI2 DBNDD2 AZIN1 MCM4 EPB41L3 ZFP36L1 DSEL MSH3 YY1 CDV3 MYO10 CPSF2 DNLZ SGO2 GPBP1L1 BAZ2B HOMER1 FEZ1 PCGF2 LBR APEX1 LYPLA2 TRA2A UBE2O RSPRY1 SEMA4D MED27 AP3B1 PDPN STRA6 SART3 ADD1 ODAD3 GINS2 RBM25 JPT2 FAAP24 MGST3 DNMT3A APIP PPM1G HNRNPD MLF2 MCM6 DDX4 PROK2 SMC3 CSNK1G3 NR5A2 CCDC50 ANKRD11 TCF7L2 RHEBL1 RBBP6 PTMA RPL3 SIPA1L1 CILK1 PHIP THRAP3 SPRYD7 SLC66A3 RRP12 S100A2 GABARAPL1 HHIP GAPDH PSMD11 ADGRA3 MT-ND3 CD8B SPEN LUC7L3 HES1 SRRT AKIRIN1 KCTD3 EFTUD2 NUP62 SCARB1 RACK1 MTPN SCD POLA1 NCOR2 TACC2 NUDT14 LGR4 BOD1L1 ASPSCR1 CREBBP FASN PBRM1 RGS20 PPP1CC GDE1 ITM2C HIBADH C6orf62 ITGA6 ZCWPW1 OARD1 SPTBN1 INHBA FABP7 APOA2 PRKACB ARID4B SLC7A3 BID FDPS TCERG1 CWC25 MS4A8 SSRP1 TP53 GOT2 TNRC6B ZNF462 FBXO15 TRA2B LARP1 SYCP3 CCDC167 ACTG2 PRMT1 KIF5C SUMO3 ECHS1 FAM162A RRAGD TKTL1 ENAH ROCK1 QSER1 ID1 CCP110 STK38 ABRACL RAB34 EEF1G PPP2R5E FBL NR1H2 ATXN2 CARHSP1 STRBP DKC1 NSD3 CDH2 SMARCC1 TUBB6 SLC34A2 IVNS1ABP GLG1 CACYBP CDK2AP1 PTGR1 TNPO3 FOXP4 ZC2HC1A FBH1 SCCPDH PNN MIGA1 PHC1 APBA2 SERINC2 GOT1 ARL4A UBXN4 MCM2 DNMT3B CA5B NSD1 RPS10 DNAJC9 DDX17 NOL9 RNASEL GNPTAB XRCC5 GMPS ZNF644 GPX8 RPSA MAGED1 FBLIM1 NCAPG USP46 SKIL USP22 MAPRE2 BEX4 SH3GL1 CENPC NANOG ILF2 KIDINS220 CALB1 HIF1A MYO3B TERF1 TLE5 FMR1 ILF3 REXO2 ILRUN ZIC2 POP5 CCDC88A TRAF7 NFIC MKNK2 KPNA2 RAB2A ZNF570 UCHL1 MGA RBM5 FOXN3 EVI2B FLNA DUT EMC10 NPAS2 FST KDM4A MT-CO3 FAM219B TOP2A TEAD2 PITRM1 SMARCA4 LAP3 GOLGA7 PPIP5K2 PNISR BBX CHD9 RSF1 YTHDF3 CALML5 PSIP1 YTHDC1 CHST1 ELL2 TNRC6A EPS15 NUCB1 JMJD1C PCNA ACVR2B XPO1 EEA1 AHCY ALDH2 TOMM34 HAS2 PTPRZ1 SFPQ SLC39A10 GSTM3 BEX5 PTPRQ RPS4X PDGFA MCM7 KCTD20 CHD1L NUCKS1 SRSF11 INPP1 SEPTIN3 ALDH4A1 TSKU PSMG4 SALL2 HMBOX1 THBS4 GLUD1 NRBP1 DHX40 ID3 CLASP1 SETD5 RPS17 PPFIBP1 SUPT20H ZMYND8 GNG10 HELLS CRABP1 ING2 POLDIP3 SEPTIN6 FSTL1 COL15A1 FBXO5 PRPF40B SLC39A14 CHEK2 BMPR2 STUB1 GSK3B HDAC2 LIN28B CBLL1 SYNE2 PRRC2A EIF3B SMARCB1 ATXN1L SPC25 MIF GOLIM4 RBP4 KBTBD3 RBPMS ACAA2 RANBP1 NSRP1 PABPC1 SNRPN NME7 UBR4 GTF3C1 SRGN CA4 NAV2 LSM14B ZGRF1 CHD8 MCM3 SLC25A31 UPP1 VIRMA CRABP2 TMEM131L MT-ND5 IGF2BP3 PKP4 PDYN NRM JARID2 BPTF ADD3 MCM5 CTSD SLC20A1 STMN2 ZNF569 DBNL SLC38A2 TSR1 QRICH1 GGT5 ZMYND11 LIMA1 FKBP4 MSH2 CKS2 ARHGAP5 TDRKH IFT57 L3MBTL2 CCDC34 RIOX1 PGD HP1BP3 ATP6V0A2 MED19 TNFAIP6 LMO7 PALM2AKAP2 SLC44A4 ADGRL2 LGALSL PYGL SPIN1 KMT5B UPF2 TRIM28 RIT1 RALY GPC4 RPS28 MYO1E PUM1 GNAI2 ADGRV1 ARID2 TAF1D CDH3 PJA2 UBE2S EPHB4 AP1S2 CTBP2 PBDC1 EHMT2 KCMF1 CETN3 NDC80 RPL28 DDX39B PDE4D WDHD1 SFRP1 TMEM243 RGL2 SCIN DPYSL2 WASF2 SLC1A5 SLC68A1 CDCA7L CCNI DAP ZNF292 PRPF8 ABHD17B CDC42EP3 RTN4 SEC11A SMARCA2 SPP1 MYBL2 PBK PTOV1 APLP2 PKIA RPS15 WDR73 PPIG MMP2 PFKL AK7 MAP1B G3BP2 RIF1 PSMB4 DPYS HUWE1 VPS72 HELB

Column: 18_2024_5457_MOESM10_ESM.xlsx-Table_S5A-Unnamed_2
Genes (492): LMBRD1 CLIP1 DARS1 LIG1 MAP1A GALNT3 S100A14 CUTA PLIN2 ATP8A1 ALKBH7 SRM IGFBP2 SUZ12 MT-CO2 GADD45B LASP1 SLC7A7 CCSER2 CHURC1 NAA50 FAAP24 HSPE1 HMMR MGAT4A CALM3 STARD4 ZNF292 GHITM CPNE8 MKKS YWHAZ BCL2L15 FHIT CPT1A YPEL5 RAB8B RAB11A PRRC2C TMSB10 COX4I1 RBM47 FBXO8 SNX2 TIMM10 PPM1K C6orf62 KIF2C MT-ND3 CARHSP1 GSC FRAT2 AKAP7 PRADC1 NDUFA8 NDUFB11 ATP6V1G3 PPP2CB MAGT1 FOLH1 USE1 SAFB2 MT-CO3 ITSN1 TMEM223 PPIF SLC13A5 NCOA1 NTAN1 LSM3 CPPED1 ALDH2 BCAS3 SMIM1 GOLGA4 PPAT HMGB2 LMO1 AP2S1 ZNF518A ATAD2B LAMP2 USP3 SLC25A36 BAZ1A ZMYM1 STAT3 KPNA3 HSDL2 MRPL24 AKTIP SMG1 IMMT GLRX5 SYCP1 FGFR4 CLDN8 RND3 ACAA2 SLC7A8 USP48 POLE4 NANS UQCRC1 GSN ARNT ETNPPL BAG3 KIT INCENP IGSF3 CD2AP GJB3 BTBD7 MFN1 SLC35D1 IREB2 DNASE1L1 SPIC RAP1A KDM3A SERPINE2 ADAM9 PIP4K2A FLAD1 CLDN15 PCMTD1 MCCC2 GNB4 FH TMCO1 MRPS25 RBFOX2 ATP7A VCAN PTGES CRK CTNNA3 EFNA1 NPEPPS CCND3 SELENOS PPP1R14A MASP2 PRUNE1 EEA1 XKR8 SCCPDH PCCB ARL14EP WWTR1 PDXK SMAD2 BRDT MTERF3 ESRRB GET3 CHMP5 HELB TNFRSF17 APOA2 PBK PPP1R15A PRC1 LIPH NDUFA11 GCC2 AEBP2 ALDOB GPBP1 PSME1 MT-ND1 PLA2G12B MFGE8 SFT2D2 LRCH4 HENMT1 REPS2 GOT1 MTSS1 QKI PROS1 PANK3 TMEM86A CCNB1IP1 DCP2 ADIPOR2 SLC6A8 PIAS1 RIF1 HAPLN4 HIKESHI ALAS1 SPINT2 TAX1BP3 IQGAP2 PHYHD1 BTRC UACA AIMP1 ATP6V0D1 STAT2 NOCT TSPAN14 CDC42EP1 DLD SLC66A3 NDUFV1 LGALS1 RESF1 SCIN XPOT ZFC3H1 CTSD SLC27A4 STAM2 FUCA1 MGMT LZTS1 SGIP1 DST ENAH ASPG TSEN15 TIMM8A NHERF1 FOS ATP2B4 ZNF638 APOA1 PGM5 IRF8 EYA3 HUWE1 QARS1 C1QA SMC3 TIPRL MT-ATP8 VWA8 ANXA9 SLC7A9 WDFY1 HYCC2 GALC CNDP2 ATRX CDV3 ERC1 ZBTB10 LRP2 PCP4L1 BEST2 PECAM1 ANXA4 NDUFB9 ASGR2 MT-ND5 ASS1 SATB1 LAMTOR3 FXYD4 ZFP2 TIMM50 ARG1 TM4SF5 PDGFRA KDM2B METTL22 SDCCAG8 GDPD2 TOP2A VPS26A SIRT1 RAB14 MT-CYB ATP6V0B NIN SERHL2 COMMD8 BCAT2 SGF29 FN1 CDA BUB3 MELK SDHB CDK1 CKS2 WDR82 TAF11 RPP21 UBAP2 OTX2 CCDC134 PNPO POLK RLF MT-ND4 ATPAF2 FNDC7 GNPTAB SGPP2 COMMD1 TBC1D9B PDSS1 CTSL RUNX1T1 EIF3E CCDC124 REST SDCBP2 NUPR1 SSX2IP RDH10 CPNE1 NKTR UBE2H OTUB1 STAMBP ANLN HERC1 SELENOT BTBD10 KRAS NDUFA9 MPZL2 KCTD1 SETD2 VTA1 SERPINB10 KMT2E TSC22D4 CXCR4 CDCA3 CLDN4 ATMIN SLC29A1 TYRO3 MYL9 CITED2 GOLGB1 PMM1 ZFP36 TGOLN2 ETHE1 STX12 STX17 SPC25 PARP2 SLC31A1 TOM1 IDH3G CRYZ PWWP2A GMNN STPG4 CCDC186 USP10 ARL1 TFAP2C GCA BLOC1S2 DAB2 OSTF1 UBE2L6 SRRM1 PNCK SMPDL3A MTHFD2 PSAP CIDEB TMOD3 TAX1BP1 RFK OPA1 RHOA AIFM1 UBXN2A SEPTIN7 BAD RYBP CEPT1 SLC3A1 ACO2 NEK1 EPCAM PDLIM5 MT-ND2 AP1M2 FOLR3 BRI3 PODN RPIA SNX3 SHF HAX1 SOAT1 HNRNPA3 RPS27L IL6R EIF1 NSMAF LRPAP1 MARCKS ACAT1 IL6ST ITCH GATA6 RENBP PDHA1 RIMKLB MRPS33 MT-CO1 SEPTIN11 TMEM92 OXCT1 ARMC1 TET1 GART SPRY1 UBE2C ANKRD12 HSPH1 COX17 SLC25A48 B3GNT3 NDUFB3 TLN2 KMT2C CD47 NDUFS2 ARF6 EMG1 NUCKS1 TTC14 RHOC THAP1 LPAR1 DEGS1 MIEN1 ECHDC2 TNPO1 HNF4A MACROH2A1 MTFR2 PAM16 ARPC3 RABEP1 TBX3 XPNPEP2 SZRD1 TFAM ASZ1 CST3 ANP32E GM2A STX8 GPCPD1 ARPC2 MED13L PEX13 STT3A PCF11 GLIPR2 SLC28A3 ACADM SYNPO2 CKB DRAM2 RGL1 VPS35 DUSP1 PCBD1 GPRC5C EED AMMECR1L DHX34 EPHA2 HSBP1 UBASH3B AQP3 ZFAND2A USP47 GLB1 KAT6B PHLDB2 OSBPL8 GLA GALNT11 SNAI1 IWS1
